Paper: PMC4459878
Source: Rummagene, which extracts columns of genes from supplementary tables. Genes are given as human symbols even where the study used another organism, and not in the table's order.

Column: pone.0128557.s009.xlsx-TLR-L-Unnamed_4
Caption: were 116 differentially expressed probesets in common among Pam3CSK4, MALP2 and imiquimod (Fig 1A; **S9 Table**)  Significantly deregulated probesets common to all TLR ligands.(XLSX)  Click here for additional data file
Genes (88): IL1R2 MMP1 CXCL8 HSPB8 PLAT KRT1 CCL20 SLC6A14 EDN1 CXCL1 S100P KRTAP2-4 SPRR3 MMP10 CAVIN2 SLITRK6 LCE3D COXFA4L3 SLPI CXCL2 KRTDAP CLDN1 CRCT1 SPRR2B KRT34 DSG1 BIRC3 KLK10 SERPINB2 SERPINB4 IL33 TJP2 CNFN TNIP1 DSC2 GCNA APOBEC3A RHCG TSLP STEAP4 GSAP BAG2 ABCA12 TLR2 PI3 BCL2A1 DUSP1 GCH1 TNFAIP3 IKZF2 IGFBP3 SOX2 KRT23 S100A12 S100A7 SPRR2G CXCL3 SPINK6 CDSN IFNK SLITRK5 DNAJB9 SGPP2 CFLAR GASK1B TMEFF1 G0S2 PTGS2 FGF2 SOD2 NFKBIZ MAFB SBSN SPRR1A GBP1 CYLD TNRC6B IL1RN S100A9 WFDC5 HOPX KDM7A PRDM1 KRT75 PPP4R4 KLK11 OLR1 INHBA

Column: pone.0128557.s003.xlsx-Pam3CSK4-Unnamed_2
Caption: Probesets significantly deregulated in Vk2 cells by Pam3CSK4.(XLSX)  Click here for additional data file
Genes (238): CLDN1 TAP1 MMP1 TMEM52B BPGM CALB1 SPRR2B DNAJB9 S100A8 ZC3HAV1 KRTDAP NFKB2 NOD2 NLRP3 TNFAIP2 DDX60L GASK1B IGFL2 CASZ1 IL36G SPRR3 ZNF750 IVL IL1B RSAD2 AKR1C3 INHBA G0S2 SGPP2 CMPK2 KRT1 ZC3H12A MUCL1 IFIT2 CARD18 MMP9 INPP4B RAB8B SOX2 P3H2 APOL6 S100A7 LCE2B IRAK2 MPZL2 IFNGR1 TGM1 FAM43A TNFAIP6 DAPL1 GPX3 IFI44 PLAU PLAT TMEM47 CNFN IGFL1 WFDC12 SAMHD1 VIM IL1A CCNE2 WFDC5 CRISPLD2 RHCG COL9A3 SAMD9 STEAP4 CXCL2 SOD2 TMEFF1 EDN1 UCHL1 PTX3 KRT34 ADGRL2 SLITRK5 ABCA12 LCN2 CCDC69 HOPX ITGB6 CYLD KLK7 KLK10 ALDH3B2 NCF2 SHFL NINJ1 CAVIN2 APOBEC3A SPRR2G NFKBIZ CXCL11 GCH1 KRT4 RNASE7 TLR2 MX1 CDSN CXCL1 GBP3 GPX8 AZGP1 FLG GCNA LTB CLEC2B PANX1 MX2 MREG S1PR3 IL1RN PARP9 AQP3 HSPB8 IL33 MMP10 ATXN1 MUC15 CST6 IFNK NFKB1 KLK11 SULT2B1 CYP4B1 SERPINA1 SPINK5 SERPINA3 CXCL3 GSAP KRT23 IFIH1 RIGI SLPI PDZD2 TNRC6B IL1R2 USP18 TNFAIP3 TNIP1 CYP24A1 CRISPLD1 IRF9 SERPINB4 LACTB LCE1B FGF2 TDRD7 BCL2A1 BAG2 SPRR1A PPP4R4 TAGLN S100A12 PRDM1 FZD2 S100P RHBDL2 IL7R KRT75 SP110 TNFSF10 IKZF2 S100A9 AKR1B10 COXFA4L3 LOX MTSS1 IGFBP3 GULP1 GPC6 MAFB KRT13 PTGS2 MMP3 IFIT1 IL32 DSG1 KRT16 GRHL1 NEURL1B SBSN GPNMB CXCL10 CHI3L1 OAS1 CFLAR LCE3D BBOX1 IFI44L LACC1 DUSP1 FABP4 MRGPRX3 LYPD3 ICAM1 CRCT1 GBP1 SDR16C5 SLITRK6 LYNX1 DAPP1 CXCL14 PKP1 CXCL8 DSC2 CERS3 SLC6A14 KLK6 GLTP SDR9C7 SPINK6 NAV3 PI3 SLC6A11 KDM7A OLR1 SERPINB1 TMEM45A IGFBP6 TSLP B4GALT1 IFIT3 SERPINB3 SERPINB2 BIRC3 KRTAP2-4 TJP2 SERPINE2 CCL20 SERPINB13 TNC SPRR1B ASPRV1 TRIM22 SAMD9L S100A7A

Column: pone.0128557.s007.xlsx-HEC-Unnamed_2
Caption: Probesets significantly deregulated in Vk2 cells by HEC.(XLSX)  Click here for additional data file
Genes (62): KLK7 STAT1 NR1D2 ASNS CXCL14 SPRR1A VGLL1 CYP24A1 SPX CXCL11 ISG15 KRT1 TMT1A MMP1 KRT13 ZNF750 DDX60 S100A12 NAV2 SBSN CCN1 IFI44L IGFL1 ALDH1L2 KRT4 CCN6 CACNG8 NEDD4L TRIM22 IFI27 GULP1 SPRR3 MX1 KRTDAP CCN2 CRCT1 IGFL2 HOPX IGFBP3 EGFR EGR3 IFITM1 S100A7 IFI6 POGK CLIC3 IFIT1 SOX9 DUSP10 ADGRL2 S100A9 PTGER3 KLK6 PSAT1 KRTAP2-4 LMNB1 MIB1 PRICKLE1 PI3 BLNK KRT80 DSG1

Column: pone.0128557.s004.xlsx-MALP2-Unnamed_2
Caption: Probesets significantly deregulated in Vk2 cells by MALP2.(XLSX)  Click here for additional data file
Genes (419): PAOX NFIB IFIT2 ZNF750 IRF6 OAS3 HERC6 CFLAR PELI1 SPRR3 CPEB2 IFNK DNAJB9 VAV3 ST3GAL1 CTSC EFNA5 KRTAP2-4 GIMAP2 CXCL3 POLI PSG7 IGFBP3 MARCKSL1 AKR1C1 SERPINB10 IFI44 TMCC3 GLIPR1 TNIP1 SAMD9 TRIM22 S100A9 MMP12 SERPINB9 TGFA CYLD TMEM97 SERPINB7 SP110 PLAUR CYP2U1 IL1R2 IKZF2 HS6ST2 TRIM69 SERPINB3 IL36G SERPINB1 SOX2 GCNA ITGA2 MAP2K3 NAV3 SLC8A1 PTGS2 GCH1 AMIGO2 DSC2 SDCBP2 SLC41A2 EPS8 TRIML2 SLFN5 ADAMTS6 IFI6 SHFL TMX4 ADM HELZ2 RUBCN IGFL1 AMPD3 UGT8 SERPINB8 DDX60L GATA3 WDR19 TJP2 MMP10 ARHGEF2 MSMB GPX8 IL20RB DHRS9 STEAP4 OASL SLC16A1 MYD88 GBP2 PKP1 DNAJB4 SLC16A14 SRGN MX1 NAV2 APOL6 COXFA4L3 NFKB1 NANOS1 RHCG TSC22D3 PPARD TOX2 TTC8 WNT5A HSH2D DNAAF4 RGS20 NTN4 WFDC12 LACC1 TLR2 TSLP JUN ESM1 IL33R FKBP5 SERPINA1 ARL6IP5 FZD2 RPGRIP1L LYN IFIH1 RAB8B SOCS3 RRAD CCDC69 VGLL3 SOD2 SPRR2G TMEM171 PARP9 TINF2 TMEM52B GSAP IFIT1 MPHOSPH9 ABAT BAG2 F2R NFKBIZ STAT2 GRAMD2B OAS1 OLR1 CLDN1 PTGER2 MRGPRX3 RNF19B CNFN DSG1 CGN MMP1 NDRG1 TRIM38 MXD1 JADE1 KITLG SLC7A2 MAP9 FAM171B BAZ1A PPBP RIGI OAS2 PLEKHA4 IRF2 PDZD2 TYMP BLZF1 MMRN2 KRT16 S100A7 DAPP1 RHOBTB3 CYP1B1 IFI27 DCLRE1C S100P TNFAIP6 BMP6 THEMIS2 ADAMTS1 FBXO6 CXCL16 PTX3 TTC3 CCDC9B ZFP69B CCDC169 IRF9 CLDN4 PARP14 PANX1 TDRD7 PODXL ZC3HAV1 IL1RN LAMP3 EPSTI1 ANXA1 PRDM1 ZRANB3 EMP1 KICS2 CXCL8 SH3KBP1 TTC9 BTC IKBIP RUNX2 RSAD2 ABCA12 CDKN1A IVL HSPB8 ABHD10 PLAT IFIT3 TP63 LAMB1 SGPP2 BCL2A1 SKP2 P3H2 SLC6A14 TNFAIP3 SOCS1 SLITRK5 PMS1 CRCT1 PI3 IFI35 NR1D2 OCLN SERPINB2 KLHL21 LGR4 TMEFF1 KDM7A SLITRK6 NFIA KRT1 RGS2 CYP24A1 LCE3D ISG20 PRKD2 GANC CMPK2 SLC2A3 MX2 APOBEC3B EPRS1 LMNB1 IFI44L GBP1 HOPX MVK PARP12 TMEM158 CCL20 OAF CD44 TPRG1 CAVIN2 AKR1C2 BMP2 LOX DUSP1 LAMA3 USP18 PTGER4 KRT75 EDN1 SBSN UBA6 IRAK2 ZNF165 NT5E SLC6A11 LMO2 EPB41L5 GBP3 WDR35 STAT1 APOBEC3A RCAN1 TGM1 CAPN14 IFT74 MMP9 TAP1 WFDC5 PHF11 PLEKHA7 ID3 NFATC2 PLSCR1 MAOA PPP4R4 KLK10 SPHK1 RNF128 KRT33A C1orf74 LMO7 TNC ATP6V1C2 IRAK1BP1 NGFR MSRB3 CARD6 KLHL13 CYP26B1 TNRC6B CCL5 ADRB2 CEACAM1 CDKN2C NLRC5 MBNL2 CXCL1 CXCL2 TRIM6 RIMS3 CXCL5 CXCL10 STYK1 TRIM5 ELOVL7 DDX60 BPGM SERPINB4 GULP1 S1PR3 NADK2 IL33 SMOC2 AJAP1 FLRT2 FXR1 NCF2 GASK1B SPRR1A LACTB HDAC9 TRIM21 HIVEP1 ACTR3B MASTL RALGPS2 TSPAN5 LGALSL BIRC3 HERPUD1 NPAS2 G0S2 INHBA CLTRN IRF7 RTKN2 IL7R CEP57 SAMHD1 PLLP MAFF CXCL11 SLC7A11 PDGFC KCTD11 MAFB DIPK1A TRAF3IP3 ETS1 NEDD4L ETV7 ADAM8 SP100 SULT2B1 GRHL3 MYO10 IFIT5 SAMD9L KRTDAP SLC6A15 TM4SF1 KRT34 PML IFITM1 XAF1 ABCG1 KLK11 TNFSF10 SLPI SPINK6 IL13RA2 CD55 DLK2 LYPD3 IL36RN RAB7B STON2 FGF2 DTX3L SPRR2B PDE4D ISG15 ICAM1 KRT23 MREG S100A12 CDSN TAC1 ACE2 FOXN2 RP2 LURAP1L

Column: pone.0128557.s010.docx-0-Supplementary_Table_10_Probesets_deregulated_in_VK2_cells_treated_with_proinflammatory_immunomodulatory_compounds_2
Caption: 27 probesets with significantly altered expression in all PIC treatments were identified (Fig 1B, **S10 Table**)  Probesets significantly deregulated in Vk2 cells that are common to all treatments with proinflammatory-immunomodulatory compounds.(DOCX)  Click here for additional data file
Genes (22): CYLD INHBA NFKBIZ CXCL3 COL8A1 FGF2 CCL20 SPRR2B CXCL2 GSAP MAFB MMP1 TNFAIP3 KRT34 PTGS2 G0S2 SERPINB2 CAVIN2 PRDM1 CXCL8 OLR1 PPP4R4

Column: pone.0128557.s008.xlsx-CMC-Unnamed_2
Caption: modest: 80 probesets for HEC and 20 probesets for CMC (Fig 1, Table 2; S2–**S8**)  Probesets significantly deregulated in Vk2 cells by CMC(XLSX)  Click here for additional data file
Genes (14): UGT8 FABP4 VIM DAPL1 CXCL14 TMEM255A IFI27 G0S2 KRT4 CNTN1 SOX2 IFI44L SULT1E1 TMT1A

Column: pone.0128557.s005.xlsx-IMQ-Unnamed_2
Caption: Probesets significantly deregulated in Vk2 cells by imiquimod.(XLSX)  Click here for additional data file
Genes (534): NFATC2 PHLDA1 DTD2 MIS12 CASP9 PSG7 DHX9 SLC2A3 LBH USP1 PI3 CRY1 ITGB6 RHCG VDR HOPX SLC33A1 NDEL1 GPR87 LONRF1 DLC1 SLITRK6 RND3 RBM25 ZNF114 BMP6 TMEM138 MAT2A IL24 CDSN GADD45B VLDLR KRTDAP CLDN1 CST6 FST KRT23 SRSF1 DSC2 BABAM2 ARHGAP18 PLLP WIPI1 IFIT1 NOP16 CLN5 PSRC1 GBP1 SH3TC1 GLIPR1 MMP1 RBM22 MAML2 UGT8 PAQR5 CDKN2C KCNK1 MPHOSPH9 KLK6 FIGN CYLD CYP4F11 ZC3HAV1 KRT75 FGF2 MCM10 S100A12 IGFBP3 KCTD14 CLTRN DNAJB9 PHF14 INHBA CNFN IFI16 DNAJB4 TMEM200A ENC1 ZNF485 PTGS2 DGAT2 SEC14L1 RASSF6 DIP2C HACD4 ARG2 GAS2L3 C7orf57 PPBP CCNE2 CLN8 GALNT11 TGFA NDRG1 BAG1 FOSL1 RGS2 SELENOK RNF19B SMOX PPP1R3C TUBE1 TNFSF10 CALB1 CHIC2 EGR1 SERPINB2 CREB3L2 ABHD5 YPEL5 CYP2U1 DUSP5 RALGPS2 ATRX DEPDC1B CCNA1 VEGFA UBE2G2 PPARD JUN BTG1 ASPRV1 S100P ACSL3 NAA40 TXNIP KLHL28 FLG MBNL1 SPINK5 MCL1 COX20 PMEPA1 PSG9 AVPI1 SACK1A CBX4 PLAT SLFN5 UPP1 BIRC3 EREG BAG2 VAV3 UBE3D TICAM2 RASSF8 FZD5 LIMK2 B3GALNT1 ACTR3B HSP90AB1 NR4A2 PLCXD2 TNIP1 ELOVL7 CCL20 HSP90B1 TJP2 TRIM6 ZBED8 KMT2E PIAS2 P2RY2 KCNG1 FAM107B CYTH2 COXFA4L3 KIF11 ADGRA3 GSAP SMOC2 STEAP4 SLPI IBTK ZMAT3 SPRR2G LARP1B TNRC6B SLC35E4 CERS3 SGO2 SESN2 CEMIP TSLP KRT1 SOCS1 GDF15 IL27RA CPEB2 PAK6 NUP62 MED18 RGS20 GPR39 TMCC3 EID3 AMPD3 ADAMTS6 SLC7A2 YOD1 GRHL2 CRCT1 ADGRG6 CXXC5 GAS2L1 AKAP17A EFNA5 CYP26B1 CTH ANAPC5 MAP3K5 ACTG2 KLHL13 TIMM8A EDN1 S100A7 E2F8 SOD2 ST3GAL1 APOBEC3B METTL16 RORA SAMHD1 FJX1 ZDBF2 HSPA13 RPL27A TFAM PCDH7 RHOF SPRR2B XBP1 FZD10 SPINK6 CLDND1 ABCA12 SNX9 KBTBD6 TAF9B TLR2 COA7 CBLB KLK10 HS6ST2 HOXD1 LCE3D CXCL1 TOP2A CPEB4 CDKN1A PIGA NFKBIZ IL33R SYNJ2 SDR16C5 ADORA2B CDCA7 RHOB DHRS9 SOX4 MRPL30 GABARAPL1 SYVN1 PPP1R15A IFIT2 PDGFC NANOS1 CCDC15 CD55 CHORDC1 IKZF2 TMEM9B ZFAND2A AKR1C1 SOCS3 SHISA2 SLC7A11 GFPT1 PPP4R4 ADGRF1 KRTAP3-2 EPB41L5 CHD2 GDA BMP2 CDK2AP2 MSMB NFIA APOBEC3A PLK4 G0S2 NAB1 JARID2 N4BP2 MCM4 NRBF2 UBE2H WDR35 YTHDF3 ADAMTS1 ERO1B SPEN S100A9 PGM3 ILF3 TMEM158 MATR3 FAT2 ITGA2 FAABTP NOL3 EIF5A2 TWF1 DAW1 PSG4 PRDM1 CCNG2 CRISPLD1 LRATD1 BCL2A1 NKTR TMEFF1 SPRR3 RUNX2 CRELD2 RNASE7 MTERF2 PSG1 TAC1 SEC24D STON2 KIF20A NFYA ARL6IP5 UGDH ORC5 TNFAIP3 SBSN ACAD8 STOX2 IFNK IRX4 FOXE1 HERC4 G2E3 GREM1 MECOM NFIB EIF2AK3 MXD1 KRT33A CHI3L1 PELI1 TM4SF1 SP140L BCL11A GCH1 SFR1 TMEM97 PIM1 GPRC5A SLC6A14 UHRF1 STC2 XDH STARD4 ANKEF1 SMOC1 NAPEPLD PEAR1 GANC ALKBH2 SDF2L1 MAFF TMEM45A DUSP4 NT5E HBEGF POLR1E SCEL SGPP2 LRATD2 BDKRB2 PRMT6 FGF5 CDT1 CLCF1 WDR91 MAFB SNX25 CXCL3 TRIB1 SLITRK5 FLNC SGMS2 HERPUD1 TRIB2 PNPLA8 DEGS1 SLC25A12 AMIGO2 DEPDC1 THEM4 MCM3 USP53 SMC3 CXCL2 MMP3 SCG5 MMP10 SIK1 UGCG KRT34 ALDH1L2 WFDC5 AKAP1 KRT33B ISG20 TRERF1 FLRT2 BCAM CREBRF FICD CXCL8 GCNA DUSP1 PSG6 HSPB8 CDK17 COX15 CFLAR AQP3 INSIG2 NPAS2 PIK3R1 PSPC1 ERRFI1 ZBTB24 RAB4A PTP4A1 OCLN LMO7 CEMIP2 IL13RA2 LCE2B ENTPD3 LMNB1 KIF18A FRAS1 CARD18 PIK3R3 CEBPG KRI1 SERPINB4 IL33 BMP2K GASK1B MUC15 ERF ZNF165 TNFRSF21 HYOU1 TMEM165 FAM110C ARHGEF2 TCF4 EPHA2 RAB7B CDKN1C IL1R2 CHAC1 KANK4 HSPA5 MAP9 KRTAP2-4 DTL SP110 SEL1L DNAJC3 ADRB2 DDX19A SEC24A KLHL24 MTHFD2L CHMP1B NPC1 CXCL5 TLR3 LAMB3 SOX2 C12orf56 FABP4 DBF4 IFRD1 OSGEPL1 SUOX ESYT3 RWDD2A FKBP5 TP63 ASNS EMP1 RFC3 CDC6 BUB1B MUCL1 KDM7A EXOSC6 ULBP2 PRP4K KAT2B CFAP251 CAVIN2 KLK11 AKAP12 SPRR1A ID3 S1PR5 MYADM MANF ESM1 RAB29 TMPO IL1RN DSG1 ZNF814 SLC16A1 GPATCH4 IL6 OLR1 TMEM177 ATF3 SKP2

Column: pone.0128557.s001.docx-0-Gene
Caption: to manufacturer’s instructions. The sequences of the primers used for PCR are presented in **S1 Table**  List of primers.(DOCX)  Click here for additional data file
Genes (6): PTGS2 TNFAIP3 CYLD CXCL3 OLR1 CXCL2

Column: pone.0128557.s006.xlsx-N9-Unnamed_2
Caption: Probesets significantly deregulated in Vk2 cells by N-9.(XLSX)  Click here for additional data file
Genes (635): ATF4 REV1 ARHGEF2 RBM39 ERN1 CLIP1 CDC50A MIA2 SLC22A15 FGF19 CHD2 RIN2 TGIF1 HAS2 CDCA5 GPR87 ZMAT3 BBOX1 CCL20 TSLP LGR4 RFWD3 FRK ENC1 KLK6 ECM2 TGOLN2 CCN6 ANLN MAP1B HPS3 TAB3 MDM4 HELLS EPRS1 PROS1 ERO1B NR2F2 DNAJB11 ASB1 EPB41L5 CENPL LAMB3 FZD10 TACC3 TUSC3 NIPAL3 CRCT1 HS3ST1 DUSP10 E2F7 AGPAT5 METTL13 KLK10 HTRA1 DNAJC1 ZNRF1 IMMP1L LRIG3 NANOS1 MASTL ANXA1 VSNL1 TMEM41B LARP6 ZFAND2A TENT5B PALS1 SRSF10 ATP2B1 UHRF1 BMP6 IRS1 SLC7A11 ID3 BTN3A2 SBSN CASP2 VDR ACAP2 LOX ITGA2 HYOU1 ZNF808 BMP2 TMEM138 SELENOS TOB1 RNASEL MMP10 GPHN KRT15 ABCG1 NCAPG CCNB1 TCF4 IBTK SPRR2B ADGRL2 THBD CDK2AP2 SEC24D PIM1 SLC26A2 CMPK2 SERPINE1 COL5A2 PLK1 GPRC5A EIF4E2 ETS1 MYBL1 PPP1R15A GABPB1 LMO4 ATF2 PIK3R1 EREG YPEL5 ARHGAP11A OCLN RRM2 DNA2 ADAM8 CCN2 TMED10 CLIC4 GOLGA2 SERTAD4 DUSP5 KRT1 TNFSF10 LARP1B TCF19 MID1 MEGF9 EPB41L4A ZNF367 IAH1 GFPT1 GPSM2 DTL DIDO1 SLITRK5 VANGL1 FAM168B NCEH1 CALU RBM14 CARS1 LRRFIP1 RBCK1 UPP1 PRTFDC1 PSAT1 CD55 DERL2 ZC3HAV1 CXCL3 MMP1 GLI3 ZNF107 SGMS2 DIS3L2 FOXO3 ATAD2 ERRFI1 NEIL3 PTGER2 RUFY2 SPTLC3 HERPUD1 PTPN12 OLR1 EIF4G3 KIF18A PELI1 TLR3 TRIM14 KLF6 HSPA6 CEP128 S100A12 MAFB GPR19 NIBAN1 DNAJB9 TET1 PTGER3 DEPDC1 TMEM267 FOXA2 TMEM64 MXD1 FIGN TMEM39A FOSL1 TRIB1 SLC4A7 ANKRD13C MEIS2 VAV3 EGR1 KIF18B ADAMTS6 CDC6 SEC14L2 RAB29 FANCM PAWR VRK2 DEPDC7 STC2 RAB7B SELENOK COCH MAML2 GBP3 FAABTP BMP2K IER3 TMEM50B KCNK1 CXCL14 ASPM PRRC1 SLFN5 GTPBP2 HSP90B1 AKR1C1 ACBD3 LARS2 SEL1L DYNC1H1 SYT1 TRA2A TMT1A JMJD1C SOCS3 NDC80 ARMC8 EHF IFFO1 TXNIP TRIB3 SERPINB2 NAPEPLD CCDC186 DUSP1 CLGN CCSER2 ERCC6L KRT4 GREM1 ZNF318 HBEGF IL1A PRDM1 TPX2 BCL10 PTGER4 ELOVL6 HMGB3 SDF2L1 CENPU GASK1B CSGALNACT2 UBAP2L ADAMTS1 TNFRSF10B BET1 MCM4 ATL2 ABCA1 SYNE3 FERMT1 KRT13 HSPA5 SLC30A1 TRIM22 INSIG1 MCM3 CHAC1 SLC33A1 CGGBP1 ARB2A SLC39A10 SPEN PRP4K ASNS FAT2 NFXL1 DHRS9 NEFL UGT8 WDR91 FOS MCM10 POP1 SAMHD1 CCNE2 GAS2L1 BIRC5 SESN2 GDF15 NUCB2 SLFN12 SNX9 BCL11B PIK3R3 AARS1 SYNE1 KIF11 LETM2 CTH SCD5 FANCB KLK7 ERLEC1 UROS ZFP36L1 SRGAP2C CCNA2 APCDD1 PANK1 C7orf57 SERPINB4 KIF2C GOT1 PTX3 GEM ALDH1L2 LMNB1 G0S2 BCCIP VEGFA CXCL8 EPN3 HDAC9 GET1 MAP3K5 BDKRB2 LRATD1 TOMM40L OSBPL8 CNTN1 ELL2 PBX1 NCAPH TUBE1 SCG5 BUB1B GATM DDX59 PPM1A NCF2 ARHGAP18 FGF2 FAM110C SGO2 FLNB WIPI1 BEX4 PIGA FAM111A CDT1 TUBD1 MAFF FABP4 RBM33 NRG1 SUN3 RESF1 INHBA RRAD DLL1 PJA2 RPL27A NFYA KCNJ15 SYVN1 KCTD14 TNRC6B PIK3C2A DLGAP5 PCDH7 HJURP VGLL1 KRAS ZNF165 KIAA1217 IL13RA2 PSRC1 PHLDA1 SEC11C STK4 MACC1 NSF RGMB SQSTM1 CTPS1 FAM217B KLF3 LONRF1 ARID5B ROR1 NOL3 ZMYM2 ARMCX3 ITGB6 PABPC1L ADTRP DHFR AKAP17A CYLD KIF20A ZNF451 FERMT2 LHFPL2 CYGB KDM7A IL27RA NCKAP5 MANF ZNF341 ARHGDIB CXXC5 PRNP ABI3BP SPSB1 GTSE1 NUPR1 MECOM TRAK2 SUMF1 SEC63 PSME3 ESR1 GART ARHGEF3 ZNF718 PKIA WSB1 NFKBIZ TRERF1 YTHDC1 CASP1 H1-0 DENND1B GAS1 HOOK1 GRB10 BCL2L11 BHLHE40 CXCL2 PDIA4 SLC2A3 RAD54B ORC1 S1PR5 ANKRD11 OSMR CITED2 PRR15 HSPA13 N4BP2L2 AREG CALR TRIM6 PLK2 SLC20A1 ASF1B PCGF3 S100A9 ZNF551 FICD ZNF850 FAM13A PRKAB2 OSBP2 MOB3B HIVEP1 KRTDAP TWIST2 AKAP12 ADRB1 PMAIP1 ZNF70 TES KRT34 ARHGEF26 IFIT3 GSAP YME1L1 BEX2 CCNF TPM4 CLN8 ETNK1 CAVIN2 GIGYF2 C4orf46 ATF3 DGAT2 NAA40 FHL1 XPO1 RWDD2A ZNF83 USP53 RNASE7 GBP1 PDLIM4 CEP57 PDP1 CEP76 RND3 MOCS2 TMEM255A PIAS2 CCNA1 NDRG1 KCNG1 JARID2 FASTKD1 KBTBD6 ADGRA3 TNC CAMTA2 NAMPT ZFP36 ARRDC4 PDK3 XIAP IL33R RNMT UBE2D3 PNPLA8 ZFC3H1 SREK1IP1 CRELD2 SRSF3 PLEKHM1 NUP214 SOX9 ESM1 CDC25A NEDD4L AURKA CRISPLD1 IL11 TTBK2 SOCS1 TMEM117 NFIL3 EIF1 LIMK2 SEC61B BCL11A MKI67 IRS2 IL1B PHLDB2 SACK1D DSCC1 IGFL1 PPP4R4 XBP1 UBE2H AP5M1 NMT2 E2F8 ABL2 GOLT1B GADD45A BTG1 SGTB ARG2 AVPI1 KLF5 CEBPG IKZF2 CBFA2T2 MMP3 ESYT3 PLAUR PGM3 GNAS SH3BP2 NREP PTGS2 PPHLN1 CLIC3 KLHL13 BUB1 AURKB ZNF814 CENPF KIF23 SPC25 LMBR1 SPX GSPT1 EID3 PHF14 FGD6 PCK2 CYP4F11 CDCA8 CTSC SPC24 TNFAIP3 KCTD12 DNAJC3 TMEM107 PCYOX1 S100A7 LURAP1L ZHX2 TOP1 EIF2AK3 ATP6V1C1 TANC2 MAP1LC3B LRAT SHROOM2 SLC35F5 FNDC3B HMOX1 TFDP1 FLRT2 CDKN2C S100A6 SOX2 MED8

Column: pone.0128557.s002.xlsx-TNF-a-Unnamed_2
Caption: modest: 80 probesets for HEC and 20 probesets for CMC (Fig 1, Table 2; **S2**)  Probesets significantly deregulated in Vk2 cells by TNF-α.(XLSX)  Click here for additional data file
Genes (155): IL36G CYLD IFI44L NFKB2 TAP1 MX2 PI3 PTGS2 SERPINB2 IFI27 TMEM52B PPP1R3C PLSCR1 SERPINB3 TNFAIP3 SLC6A14 SGPP2 CXCL8 CYP24A1 MAFB SCNN1A SAMHD1 HERC6 IRF2 IRF9 S100A12 SULT1E1 TNFSF10 USP18 SPRR3 PARP14 SAMD9 CCL5 PARP9 BIRC3 NR1D2 IFIT3 TRIM21 OASL S100A7 RHBDL2 CRISPLD1 IL32 CD83 EDN1 SERPINA1 CXCL11 OAS1 UGT8 HDAC9 XAF1 CXCL2 KRT34 ACE2 SOD2 BTG3 KRTDAP TRIM69 IFIT2 NINJ1 S100A9 SP110 IVL IL1R2 DDX60L PDZD2 COXFA4L3 CAPN14 NAV3 TLR2 GBP1 ICAM1 FSIP1 TYMP CXCL10 EGR3 EREG CCL20 STAT1 FGF2 ZC3HAV1 GCH1 MX1 G0S2 BMP2 PPP4R4 IKZF2 TMEFF1 PRDM1 KRT1 INHBA RELB SPRR2B LACC1 DDX60 SP100 IGFL1 NFKBIA WFDC5 TRIM22 SERPINB1 IFI44 SPRR1A NCF2 GASK1B PPBP IRF7 IRAK3 DTX3L IFIT1 OLR1 IL1A DSG1 SPINK6 MMP9 CMPK2 GSAP CLDN1 OAS3 STEAP4 LAMP3 KRT15 MMP1 TGM1 IRAK2 CXCL3 OAS2 BCL2A1 APOBEC3A IL1RN ISG15 CAVIN2 HELZ2 LCE3D SAMD9L CXCL1 MRGPRX3 EPSTI1 TNIP1 GBP3 RSAD2 APOL6 CCN2 RIGI IFIH1 IFI6 SERPINB4 CNFN PTX3 SDR16C5 RRAD TDRD7 NFKBIZ SLITRK6 IL7R
